Paper: PMC11412110
Source: Rummagene, which extracts columns of genes from supplementary tables. Genes are given as human symbols even where the study used another organism, and not in the table's order.

Column: fneur-15-1459678.nxml-Table_1-E3
Genes (5): RNF167 RNF220 SYVN1 FBXL2 STUB1
